Source: Rummagene, which extracts columns of genes from supplementary tables. Genes are given as human symbols even where the study used another organism, and not in the table's order.

Genes (21): MYT1L, GATAD2B, GNB1, ARID1A, PACS1, USP9X, POGZ, DYNC1H1, IQSEC2, DEAF1, EEF1A2, DLG3, KIF1A, MAN1B1, PPP2R5D, GRIN1, SETBP1, HIVEP2, MECP2, DYRK1A, GRIA3
Column: mmc1.docx-1-Gene
Caption: Multimedia component 1

Paper: PMC9293695
